Paper: PMC6612111
Gene lists read by software from the paper's tables and supplementary files (Rummagene). Names were converted to human gene symbols, whatever the organism studied; row order is not kept.

Column: 12881_2019_Article_848.nxml--DBA_subtypes
Caption: Patients with DBA typically present growth retardation and multisystem malformations in 30–50% of cases [**1**]  Subtypes of DBA and related genesRPS198p23-p22RPS24RPS17RPL35ARPL5RPL11RPS7RPS10RPS26RPL26RPL15RPS29TSR2RPS28RPL27RPS27
Genes (15): RPL11, RPL15, RPL26, RPL27, RPL35A, RPS10, RPS17, RPS19, RPS24, RPS26, RPS27, RPS28, RPS29, RPS7, TSR2

Column: 12881_2019_Article_848.nxml--Gene_Locus
Genes (16): RPL11, RPL15, RPL26, RPL27, RPL35A, RPL5, RPS10, RPS17, RPS19, RPS24, RPS26, RPS27, RPS28, RPS29, RPS7, TSR2
